Paper: PMC12698765
Gene lists read by software from the paper's tables and supplementary files (Rummagene). Names were converted to human gene symbols, whatever the organism studied; row order is not kept.

Column: 41467_2025_67243_MOESM7_ESM.xlsx-gRNAs-ID
Genes (15): AHR, AOX1, CHRNA5, DRD4, ESR2, FRMD7, HRH2, HTR7, NOVA1, PARP1, RARA, SCN8A, SV2C, TOP2A, VCAN

Column: 41467_2025_67243_MOESM7_ESM.xlsx-siRNA-ID
Genes (27): AKR1C1, AKT1, AOX1, BRCA1, BRCA2, CACNA1C, CALM1, CDA, CDK4, EGFR, ERBB2, ESR1, ESR2, ETFB, F7, GABRA1, HSP90AA1, JUN, MAPK1, MME, PARP1, PGR, PIP5K1C, PRKDC, RIPK1, SLC6A2, SYNJ1
